Paper: PMC2788373
Gene lists read by software from the paper's tables and supplementary files (Rummagene). Names were converted to human gene symbols, whatever the organism studied; row order is not kept.

Column: 1471-2164-10-S3-S20.nxml--Genes
Caption: Other strong proteins and their associated functions are listed in Table **1**  List of the proteins with high strength scores in the human 'aging network'GRB2NCK1ABL1TP53E1YWHAZKIAA1377EEF1A1UNC119HSPA8
Genes (9): UNC119, EEF1A1, ABL1, CEP126, YWHAZ, NCK1, TP53, HSPA8, GRB2
